Source: Rummagene, which extracts columns of genes from supplementary tables. Genes are given as human symbols even where the study used another organism, and not in the table's order.

Genes (8): APOE DMD GDNF HTT NTF3 SMN1 TPP1 USH2A
Column: jmd-21006.nxml--Gene
Caption: Examples of gene therapy for the treatment of neurogenetic disease are listed in **Table 1**  Methods of gene therapy depending on the genetic makeup of the diseaseSMN1DMDCLN2NTF3APOEGDNFRPE65, G11778A mitochondrialUSH2AHTT

Paper: PMC8820879
